Paper: PMC8237298
Gene lists read by software from the paper's tables and supplementary files (Rummagene). Names were converted to human gene symbols, whatever the organism studied; row order is not kept.

Column: main.nxml--Abbreviation
Caption: **Table 1**  The genes involved in HSCR, the accompanying conditions, and their function during ENS developmentRETNRG1GFRαGDNF,NRTN,ARTN,PSPNEDNRBEDN3ECE-1SOX10PHOX2BZFHX1B (ZEB2)TITF1KBPL1CAMSEMA3ASEMA3CSEMA3DIHH, GLI
Genes (10): ECE1 EDN3 EDNRB KIFBP L1CAM NKX2-1 NRG1 PHOX2B RET SOX10
